Paper: PMC12896033
Source: Rummagene, which extracts columns of genes from supplementary tables. Genes are given as human symbols even where the study used another organism, and not in the table's order.

Column: 40478_2025_2187_MOESM2_ESM.xlsx-All_proteins-preferredName
Genes (112): SRSF3 SLC44A2 GPM6A CTTNBP2NL RHEB CD59 ANXA5 SLC20A2 DMTN DCTN4 SPN PHYHIP PDE1B ACTR1B CADM1 SLC39A12 S100A6 HP ATR SH3TC1 BPTF XRCC5 CRABP1 S100A11 LRRC47 FN1 APP MACF1 ANO6 CHTF18 PLP2 CD82 NUCB2 RPLP0 SNAP29 CIB1 HLA-DRA GNAZ LGALS3 CD53 NEU3 ADSS2 TASOR HLA-DPB1 SLC22A3 ITGA7 NDRG1 HLA-C MTSS2 APOC1 DENND2A UTP20 CRYZ PACSIN2 MAOB CPNE2 TLN2 MYO18A PPP3R1 H1-2 F3 CD151 ITGB1 PPME1 CD276 EPHX1 EHD2 SOD3 DENR ASS1 MLC1 EFR3A TMEM43 VAMP5 NUDT5 PTP4A1 ARRDC1 RELL1 IDH3A UQCRC1 PDE2A SRP19 SLC7A11 ITGA8 VWA5B2 METTL26 VAMP3 RPS18 CAV1 CA1 SERBP1 ANXA2 TBC1D22A GGA3 CARHSP1 CDH11 APLP2 HSPA9 SYT2 CYBRD1 NAP1L5 RPS3 ACY1 NHERF2 SRGAP2 TAGLN LTA4H MFGE8 TNS2 FAM186B RPS11 SH3PXD2A

Column: 40478_2025_2187_MOESM2_ESM.xlsx-Up-regulated-CRABP1
Genes (85): ANXA5 IDH3A RPS18 H1-2 CD82 VWA5B2 ARRDC1 NHERF2 VAMP5 CRYZ DENR CYBRD1 LTA4H S100A11 SRSF3 ACY1 RELL1 CADM1 SOD3 NUCB2 HSPA9 CTTNBP2NL SLC44A2 SLC39A12 TMEM43 F3 UQCRC1 ITGB1 BPTF ITGA8 CD151 HLA-C SLC22A3 ANXA2 CIB1 TAGLN ATR S100A6 TLN2 MACF1 PPP3R1 GPM6A TASOR MFGE8 RPS11 LGALS3 SPN FAM186B UTP20 SNAP29 TBC1D22A ITGA7 SLC20A2 CAV1 CARHSP1 CD59 SH3TC1 CD53 MLC1 ASS1 EPHX1 SERBP1 RPLP0 NDRG1 TNS2 CD276 ANO6 PTP4A1 CPNE2 EHD2 NUDT5 VAMP3 HLA-DRA PACSIN2 APLP2 CHTF18 MAOB SLC7A11 NEU3 HLA-DPB1 APP METTL26 RPS3 PLP2 MYO18A

Column: 40478_2025_2187_MOESM2_ESM.xlsx-Down-regulatedd-SRP19
Genes (27): SH3PXD2A CDH11 PPME1 DMTN ACTR1B GGA3 PHYHIP GNAZ SRGAP2 PDE2A MTSS2 DCTN4 PDE1B CA1 ADSS2 NAP1L5 SYT2 HP LRRC47 EFR3A PTP4A1 XRCC5 TLN2 FN1 DENND2A APOC1 RHEB
